Paper: PMC7290847
Gene lists read by software from the paper's tables and supplementary files (Rummagene). Names were converted to human gene symbols, whatever the organism studied; row order is not kept.

Column: genes-11-00543.nxml--Gene_ID
Caption: the core analysis from IPA software, harboring FCV, are shown in Table 2 and **Table 3**  Prioritization result for the significant upstream regulators, harboring functional candidate variants, from differentially co-expressed modules between high-fertile (HF) and sub-fertile (SF) animalsEGFRETV5KLF4TCHPCOX7A2PIK3C2AARID4ACUX1PGRIPO9DLG1AGERSORT1HNRNPABTBX6HSF1NUB1DPH5LEPRDYSFAPI5BCKDKDUSP16CHFRPROM1ERN2UTP3RDH10
Genes (28): AGER, API5, ARID4A, BCKDK, CHFR, COX7A2, CUX1, DLG1, DPH5, DUSP16, DYSF, EGFR, ERN2, ETV5, HNRNPAB, HSF1, IPO9, KLF4, LEPR, NUB1, PGR, PIK3C2A, PROM1, RDH10, SORT1, TBX6, TCHP, UTP3
